Paper: PMC5943034
Gene lists read by software from the paper's tables and supplementary files (Rummagene). Names were converted to human gene symbols, whatever the organism studied; row order is not kept.

Column: elife-32109-supp3.xls-Sheet0-IPA_Upstream_Regulator
Caption: Gata3 (Figure 5—figure supplement 1A, for a complete list of putative upstream regulators see **Supplementary file 3**)  Full table of Ingenuity Pathway Analysis predicted upstream regulators and their targets for the comparison of genes expressed in CD4 SP cells for Vα14Jα18 TG X HDAC7-ΔP TG mice vs Vα14Jα18 TG littermates in spleen and thymus
Genes (243): ABCG1, ADAM10, APOE, APP, ARNT, AXL, B2M, BACH2, BATF, BCL3, BCL6, BTNL2, C3, C5, C5AR1, CABIN1, CADM1, CAMK4, CARD11, CBFB, CBLB, CCL19, CCL2, CCL21, CCR1, CCR2, CCR5, CD2, CD274, CD276, CD28, CD38, CD3E, CD4, CD44, CD48, CD80, CD86, CDC73, CDH1, CFLAR, CHD4, CMIP, CREBBP, CRH, CRLF2, CSF1, CSF2, CTLA4, CTNNB1, CXCL10, CXCL16, CYP27B1, DLL4, DNASE2, DNMT1, DUSP10, DUSP16, EBI3, EGLN1, EGR1, EGR2, ELAVL1, ELF1, EOMES, EP300, ERBB2, ETS1, EZH2, F2RL1, FAS, FOXO1, FOXO3, FOXP3, FYN, GATA1, GATA3, GFI1, GLI1, GLI2, HAVCR2, HIF1A, HLA-E, HPRT1, HRAS, HRH2, HRH3, HSPD1, ICOS, ID2, ID3, IFNB1, IFNG, IKBKB, IKZF1, IL10, IL10RA, IL12A, IL12RB1, IL13, IL15, IL18, IL18R1, IL19, IL1B, IL1RAP, IL2, IL20, IL20RB, IL21, IL22RA2, IL23A, IL25, IL27, IL27RA, IL2RG, IL33, IL33R, IL4, IL4R, IL5, IL6, IL7, INPPL1, IRF3, IRF4, ITGAL, ITGB2, ITK, JAG1, KLF3, KMT2D, KRT17, LAMP1, LAT, LEF1, LGALS9, LTB, LTB4R2, LTC4S, LY9, LYN, MAP3K2, MAPK1, MAPK14, MAPKAPK2, MARK2, MGAT5, MOG, MTA2, MYDGF, NCSTN, NFATC1, NFATC2, NFATC3, NFIL3, NFKBIA, NLRP3, NR4A1, NTN1, ORAI1, PAEP, PAX3, PDCD1, PDCD1LG2, PGR, PIK3CG, PIM3, PLA2G10, PLP1, PPIF, PPP3CA, PRKAA2, PRKCQ, PRL, PSMB10, PTEN, PTPRC, RARA, RASAL3, RASSF1, RC3H1, RELB, RET, RGS10, RIDA, RUNX1, S1PR1, SCGB1A1, SH2D1A, SH3RF1, SLAMF1, SLC7A5, SMAD3, SMARCA4, SPI1, STARD7, STAT3, STAT4, STAT5A, STAT6, TAF4, TBX21, TCF3, TGFB1, TGFBR2, TIGIT, TIMD4, TLR2, TLR4, TLR6, TNF, TNFRSF10B, TNFRSF25, TNFRSF4, TNFRSF6B, TNFRSF8, TNFSF11, TNFSF15, TNFSF4, TP53, TPP2, TPSD1, TPT1, TRA, TRAF2, TRAF3, TRAF3IP2, TRAIP, TRB, TRD, TREM1, TSC2, TXK, UBASH3A, VIPR2, VTCN1, WAS, ZBTB16, ZBTB32, ZBTB7B, ZFPM1, ZP3
